Paper: PMC7956767
Gene lists read by software from the paper's tables and supplementary files (Rummagene). Names were converted to human gene symbols, whatever the organism studied; row order is not kept.

Column: ijms-22-02292.nxml--Gene
Caption: The primer pairs’ sequences used for the validation of the signature are described in **Table 3**  List of 32 mRNA primers for real-time qPCRPDGFRBCSF1RFGFR2IL2RGIL7RITGB4GNG4PCK1CREB3L3CREB3L1NFκB1ALOX15CA9THHKDC1NDUFA4L2RRM2ACSL5PLA2G4CLIPT2UGDHFTCDABATAZIN2HS6ST3B4GALT6GUSBDCTALAS2MAT1Aβ-ActinU6
Genes (29): IL7R MAT1A CSF1R ALOX15 GUSB RRM2 DCT CREB3L3 IL2RG TH PCK1 B4GALT6 HS6ST3 PLA2G4C UGDH ITGB4 LIPT2 AZIN2 GNG4 ACSL5 PDGFRB FGFR2 CA9 FTCD HKDC1 CREB3L1 ALAS2 COXFA4L2 ABAT
